Paper: PMC11075216
Gene lists read by software from the paper's tables and supplementary files (Rummagene). Names were converted to human gene symbols, whatever the organism studied; row order is not kept.

Column: 12979_2024_430_MOESM1_ESM.docx-3-Target
Genes (10): TYROBP CD8A KLRG1 CD28 CD4 FAS CD27 KLRC1 NCAM1 B3GAT1
